Paper: PMC3652476
Gene lists read by software from the paper's tables and supplementary files (Rummagene). Names were converted to human gene symbols, whatever the organism studied; row order is not kept.

Column: v1.xml-Table_3-Unnamed_2
Genes (23): PLCL2, CD58, PRDM1, TAGAP, PTPRC, CD28, TNFRSF14, REL, TNIP2, PTPN22, CDK6, CTLA4, BLK, CCL21, TNFAIP3, PRL, IL2RB, PODXL, STAT4, CD40, PRKCQ, IL2RA, TRAF6
